Paper: PMC13394078
Gene lists read by software from the paper's tables and supplementary files (Rummagene). Names were converted to human gene symbols, whatever the organism studied; row order is not kept.

Column: CAS-9999-0-s011.docx-0-ABCB1; CAS-117-2863-s002.docx-0-ABCB1
Genes (54): APC, ARID1B, ALK, AKT3, BMPR1A, BRCA1, BCL6, ABL2, BCL2L2, BAP1, BCL2L1, BCL11A, ARID1A, AURKC, BIRC3, ATF1, ADAMTS20, AFF1, BCR, ACVR1B, AKT2, B2M, AFF3, ARNT, AXIN1, ACSL3, BCL10, BCL2, AURKB, AURKA, AKT1, ADGRB3, BCL11B, AR, ABCB11, BLM, BRAF, ASXL1, ARID2, BCOR, BIRC5, BCL3, AKAP9, BLNK, ABCC2, BIRC2, ABCC4, ABL1, BCL9, ATM, AXIN2, ATRX, ATR, AXL

Column: CAS-9999-0-s011.docx-0-BRCA2; CAS-117-2863-s002.docx-0-BRCA2
Genes (55): COL7A1, CREBBP, CHEK2, CTNNA1, CANT1, CRTC1, CDK4, CCND1, CASP8, CHEK1, CDH11, CRLF2, CDK6, CRBN, CDK12, CCNE1, CDH20, CDKN1B, CIC, CREB1, CDH5, CD79A, CDKN2B, CSMD3, KNL1, CDK8, CBL, CDKN2A, CCND2, BTK, CEBPA, CD79B, CDA, CMPK1, CCDC6, CSF1R, CDKN2C, COL1A1, CARD11, CRKL, CDC73, CTNNB1, CDH1, C8orf34, BRIP1, CDH2, WDCP, CD74, CHIC2, CSF3R, CKS1B, CHD7, CBR3, BRD3, BUB1B

Column: CAS-9999-0-s011.docx-0-CUL4A; CAS-117-2863-s002.docx-0-CUL4A
Genes (55): ERBB4, ETV4, DOCK8, EPHA7, ERBB3, ETV1, DPYD, ERCC4, DAXX, DEK, ERG, CUX1, DIS3L2, CYP2C9, ESR1, DCC, ELANE, DST, ERCC5, EML4, ERBB2, DHFR, EP300, EXT2, DICER1, CYP2C19, ETV6, ESR2, DNMT3A, ERCC2, ERCC3, CYLD, EWSR1, DDR2, DDB2, EIF3E, EP400, ERCC1, ETS1, CYP2D6, DDX3X, ETV5, CYP2B6, DDR1, EPHB1, CYP19A1, DDIT3, EPHB6, DKC1, EXT1, CYP2A6, DNMT1, EPHA3, EPHB4, EGFR

Column: CAS-9999-0-s011.docx-0-EZH2; CAS-117-2863-s002.docx-0-EZH2
Genes (54): GBA1, GNA11, FOXA1, GNAS, FGFR1, FH, FOXO4, FLT1, FBXO7, FLI1, FSTL5, GATA2, FANCF, GATA1, GSTP1, FCGR3A, HFE, FLCN, FUBP1, FAS, FLT4, FLT3, FZR1, FBXW7, GDNF, GNAQ, FANCA, GPC3, FANCD2, FOXP1, G6PD, GRIN2A, FOXO1, HCAR1, GRM8, FOXL2, EZR, FANCC, GATA3, FGFR2, TENT5C, FAH, GJB2, GUCY1A2, H3-3A, FANCG, FOXP4, FGFR3, FOXO3, AMER1, GUCY2F, ADGRA2, FGFR4, FN1

Column: CAS-9999-0-s011.docx-0-HIF1A; CAS-117-2863-s002.docx-0-HIF1A
Genes (55): IGF2, KMT2A, HSP90AB1, LPP, IL2RG, IDH2, KLF6, H3C2, IL7R, IKZF1, KAT6B, ING4, JUN, IKBKB, ITGB2, ITGB3, ITK, ITGA9, ADGRL3, HLF, IL6ST, KIF5B, HNF1A, HOOK3, KIT, LCK, KRAS, HRAS, IRS2, LAMA2, IRF4, IKBKE, IGF1R, HMBS, KMT2D, IL21R, KDM5C, KDM6A, KAT6A, KDR, ITGA10, INPP4B, IL2RA, JAK3, LIFR, LAMP1, IL2RB, HSP90AA1, JAK2, KLF4, KEAP1, IL2, IGF2R, IDH1, JAK1

Column: CAS-9999-0-s011.docx-0-LRIG3; CAS-117-2863-s002.docx-0-LRIG3
Genes (54): MYH11, MAGEA1, MAGI1, MUTYH, MUC1, MN1, MAPK1, MYC, MSH6, MAML2, MYH9, MDM4, MTRR, MAP2K2, MAP3K7, NCOA1, MTOR, MMP2, MAF, MEN1, MARK1, MDM2, MAP2K1, MAP2K4, LTF, NBN, MTAP, MTR, MAP3K1, MRE11, MLH1, MAPK8, MLLT10, LRP1B, KMT2C, MYB, MYD88, MET, MITF, MBD1, MAFB, MARK4, MYCL, LTK, MED12, MST1R, MPL, MCL1, MALT1, MYCN, MSH2, MTHFR, MAX, MED13

Column: CAS-9999-0-s011.docx-0-NCOA2; CAS-117-2863-s002.docx-0-NCOA2
Genes (55): PGAP3, PHOX2B, PDGFRA, NCOR1, NRAS, PAX5, PALB2, NUMA1, NOTCH4, PML, PMS1, PAX7, PIK3CB, PARP1, PIK3C2B, NUP214, NLRP1, NCOA4, NFE2L2, PKHD1, PIK3CG, NUP98, PIM1, PDE4DIP, NIN, NKX2-1, PDGFB, PAX8, NFKB2, NRG1, PLAG1, PIK3CA, PBX1, PAX3, PBRM1, NSD1, NTRK1, NOTCH2, PIK3R1, PIK3CD, PLEKHG5, NPM1, PLCG1, PHF6, NTRK3, NME1, PER1, PAK3, NELL2, NF1, PDGFRB, NFKB1, NOTCH1, NF2, PIK3R2

Column: CAS-9999-0-s011.docx-0-PMS2; CAS-117-2863-s002.docx-0-PMS2
Genes (55): POLH, RUNX1T1, PRF1, RPS6KA2, RNASEL, PSMB1, RXRB, RARA, RSPO2, PSMB5, PSMB2, RAC1, RNF2, REL, RECQL4, RNF43, RNF213, RAD51C, RALGDS, PRSS1, POLE, PTPRT, POT1, PTPN11, RPS6KB1, PSMD1, PRDM1, RAD50, RUNX1, RARG, RHOH, PPP2R1A, PRKAR1A, PRKDC, RRM1, PTCH1, POU5F1, RHBDF2, RET, POLD1, PTPRK, ROS1, RB1, RXRA, RSPO3, RARB, RAD51D, RAD21, PSMD2, PSIP1, PTEN, PTGS2, RAF1, PTPRD, PPARG

Column: CAS-9999-0-s011.docx-0-RXRG; CAS-117-2863-s002.docx-0-RXRG
Genes (55): SETBP1, SH2D1A, SRSF2, SAMD9, SMARCB1, SOCS1, SMARCE1, SLC45A3, SLC34A2, STK11, SLC22A1, SDHAF2, TAF1L, STK36, SMUG1, SHOC2, SMO, SBDS, SMARCD1, SDC4, SLC22A2, TAL1, SSX1, SEPTIN9, SMAD2, SF3B1, SYNE1, SPRED1, SLC25A13, SOX9, SDHA, STAT3, SUFU, SGK1, SOX2, SRC, SMAD4, SLCO1B1, SH2B3, SHH, SYK, SPOP, STAG2, SDHD, SMARCA4, TAF1, SETD2, SOS1, SLC31A1, SNCAIP, SDHC, SOD2, SOX11, SDHB, SERPINA1

Column: CAS-9999-0-s011.docx-0-TAS2R38; CAS-117-2863-s002.docx-0-TAS2R38
Genes (54): YES1, TCF3, TGFBR1, U2AF1, TRIM33, TSC2, TSHR, TPMT, TET2, WRN, XPO1, UGT1A9, TBX22, ZNF384, TNFAIP3, TYK2, WT1, TNK2, TCF7L1, USP9X, NSD2, TP53, TIMP3, TOP1, UMPS, VHL, XRCC1, TGM7, WAS, UROD, XRCC2, UBR5, TGFBR2, TLX1, TMEM127, TFE3, TSC1, XPC, TCF7L2, TLR4, TRIM24, ZMYM3, TRAF7, THBS1, TNFRSF14, UGT1A1, TRRAP, TET1, TERT, TRIP11, TCF12, XPA, TPR, TCL1A
